Paper: PMC8547723
Gene lists read by software from the paper's tables and supplementary files (Rummagene). Names were converted to human gene symbols, whatever the organism studied; row order is not kept.

Column: 43032_2021_Article_776.nxml--Probe_ID
Caption: probes using eQTL data for the ovary and whole blood was presented in Table **2**  The top ten probes identified in the SMR analysisENSG00000197728.5RP11-345M22.2NEIL2RP11-75C9.1CTC-457L16.2ZNF556PM20D1ZNF555UCMACBY1DDX17HP1BP3SERPINB10RNF112SIGLEC14SIGLEC5
Genes (12): CBY1 DDX17 HP1BP3 NEIL2 PM20D1 RNF112 SERPINB10 SIGLEC14 SIGLEC5 UCMA ZNF555 ZNF556
